Source: Rummagene, which extracts columns of genes from supplementary tables. Genes are given as human symbols even where the study used another organism, and not in the table's order.

Genes (1619): NCOA5 MBNL3 RPF2 PSMA3 HERPUD1 YWHAE LSM4 CCDC124 CWC25 SLC38A2 BSG SCAMP2 ETS2 RPS4X RPL17 SH3BGRL3 PSMB10 NDUFA6 CMTM6 HSDL2 CRLF3 PIK3R1 NUP50 PNO1 PTPN22 SNRPA SNRNP70 MIDN SRP72 RPL31 IRAK3 PACSIN3 SEPTIN2 GOLGA7 UBE4B CSTF3 FNDC3A SNRPD1 ZNF296 MRPL47 DENR NDUFS8 DYNLT3 FAXDC2 TBK1 LSM5 NDUFA2 ZHX2 THAP4 RALGPS2 FKBP5 MRPL36 CACYBP NDUFS7 ERO1B MAP3K7 RPL35 TMX1 AP1B1 SNRPD2 BIRC2 GMIP AIMP1 DPY30 CEBPZ NDUFA5 EIF3I BPGM SOD1 MCPH1 TCF25 C1D POLR1G NIP7 ATF7IP RAB27B PSME2 STRBP SHARPIN UQCRH PRODH2 IMMT PCBP2 IPO7 PSMD14 RPL38 FNBP4 PDCL SLC35B2 AP2S1 NT5DC2 RWDD1 PRPF3 ARL5C LITAF PAX5 CCNG1 UBTF DHX38 LMAN2 CNOT1 NBR1 P2RY10 PIK3CG VANGL2 DYNLRB1 ACOX3 XIAP RLF RBM22 MFAP1 ARL6IP1 CTR9 RPL39 COPS8 REPS1 SLIRP MAP4K5 RPS7 SMIM15 RPS18 SDHB MAP3K1 PHB1 KCTD10 ACTR3 CYC1 GUSB SEPTIN7 AXIN1 USO1 YLPM1 PPM1K CASP9 SIRT2 COX6C RPL11 DDC IRF8 NKTR BAZ1A SYK PSME1 TRAM1 COX4I1 ZC3H14 RBM8A DAD1 DEGS1 EIF5B USP10 GATC RNF130 ICMT TNRC6C VPS37A IL6R PGPEP1 LETM1 MED12 RNF10 DOCK8 SS18 RPL22 SMOX UQCRB RAB11A TNRC6A EPN1 GABARAPL2 DNMT3B FGR GPR108 ALDH6A1 SH3BP5 BRWD1 BBIP1 MRPL28 PPP6R3 ATP11B RBM6 TMA7 KDM1A FOXO3B ATP6V0E1 VPS25 NOB1 GPM6B EIF3F COMMD3 PIN1 SMARCA5 IER3IP1 NME3 CXXC1 SYNE1 SH2D3C NDUFB10 LUC7L TMEM39A IWS1 RPL23A AK2 GTF2A1 M6PR TMEM87A HP1BP3 RPSA SUMO4 ATP11A CCT6B EEF1D LSM14A ARFGAP3 RNF20 REEP5 ATP6AP2 H3-3B TP53INP1 RPL36AL RASAL3 RPN1 DIDO1 VAV2 DTX1 IFT81 STAU2 FAM53B SPCS2 SCPEP1 ATRX FBL VPS28 PSMB6 JMJD1C NMRK2 EFCC1 CYFIP2 MRPS18A EIF3A MPHOSPH8 SEC24A R3HDM1 ETNK1 MRPL54 RPTOR PAOX ADAM33 RNF8 SRSF10 DDX21 WDR3 GANAB OSBP WDFY4 NOL6 PLEK NDUFV1 PER3 PPP1R12C ARHGAP24 ZDHHC4 MTMR11 FARSA PCNP ANAPC16 NDUFB2 PTP4A1 HIGD1A RPA1 GMPS MRPL55 ANKRD12 TRAPPC1 DENND4C SH3KBP1 ZNF341 UBB UBE2Z RPL18 NHP2 EXOSC10 XPC APRT PTH2R ABTB1 CDCA4 BTG2 RBBP6 SQSTM1 TRIM25 SP6 GCA ACAP1 TRIB3 CDK9 AMD1 PTPRC TAMALIN GLB1L RPS29 CSNK2B COG3 NPEPL1 CLTA LYN PGAM5 BTF3L4 RBBP7 LYRM4 PTPN1 COTL1 CLPTM1L NDUFB11 GNG2 CBFA2T3 PSAP SDCBP2 COPG2 BLNK AGPAT3 CRY2 CSNK1A1 MAP2K6 SEL1L MAX EXOSC7 SGCG TCF12 TARDBP CYBB RAP2B WASF2 SULF2 SF1 RPL7A SAP30L NDUFB5 MORF4L2 UBAP2L NFKBIE LPP CNOT8 SH3BP2 WDFY1 CDIPT GSKIP TIA1 EIF5A2 TFIP11 GNL3L PANK4 NDUFA3 BRK1 KNOP1 MRPL12 UBXN7 NDUFC2 BTK RPL41 RPS10 CFL1 CBR1 CBFB SIDT2 INO80C SDAD1 LGALS3 TUBGCP3 CNPPD1 GNG5 UBE2D2 CRIP1 RPS13 TXN2 SEC61G MBTD1 PRSS12 APEH EDF1 SYF2 MIF AK6 RBMX UNC50 FTL SNW1 EIF3E ARF1 PCMTD1 VAMP3 PPP5C UQCRC2 MAF1 SPTLC1 NPC1 GSTP1 PRPF8 IPO5 DOCK11 TAF9 CTNNB1 EIF3K COX8A RAP2C TNFRSF21 UBE2I RABGAP1L SCAF11 SSR3 HDAC1 IMP4 NRM UGT1A1 ZMAT2 MDM4 GTPBP4 NDUFS3 RBX1 PRDX5 RIOK2 LONRF1 NDUFV3 TNRC18 EIF2S2 TCP1 DUSP22 TFDP2 MTHFD2 EIF5 SAP18 SRSF5 EIF3C CTSB RPL15 AQR DAZAP2 MAU2 PSMD6 DUSP2 SRGAP2 PPP1R18 TPGS1 PSMB4 NUDC CCDC88B CCDC25 NAP1L4 TOMM22 FUNDC1 HSP90B1 OPA1 FAM43A FOS RASSF1 MIEF1 TMEM231 ADA TXNDC9 NKAP EIF2B4 METTL17 TOP2B OXA1L SRSF11 SOS2 KCNK4 XPO6 HCK GABARAPL1 HMG20B CRKL PTBP3 SRPRB HSP90AB1 ATP6V1G1 NCF4 HNRNPM PCF11 CDC14B GDI2 GAR1 RPS3 AP1S1 CUL4B U2SURP TLR6 RAB5C MPC2 PGK1 SNX5 API5 CIB1 HECTD3 MRPL32 SARNP SPCS3 EIF5A SHC1 DDX46 AKIRIN2 LASP1 PPAN PIK3R2 ARHGEF6 SEC61B JAK1 YWHAZ FAM171B ARPC1B CPE MED28 ARPC3 TBC1D5 MTA2 GPS2 POLR2L PRMT1 ACADM EXOC6 GALNT7 XPOT NCCRP1 ATP2A3 RNF213 NOL10 CWC15 SMARCE1 RGS18 SMU1 GSE1 JAK3 ZRANB2 MYO1C TRAPPC10 NPM3 PSMG2 FABP3 YTHDF1 YIPF4 PYCARD CTU1 LRRC47 PDCD6IP RSRC2 DUSP1 RPS6KA1 COPE RPL22L1 RPL10 VTA1 FGFR1OP2 MRPL33 ARHGAP15 HINT1 PAN3 ZBED4 DEDD2 GEMIN7 NFYC SLMAP DOCK10 FDX1 SSR4 CAMK2G COPA SMAD2 TPP2 RPL37 KDM5C NDUFS5 PNISR TRADD NOTCH2 UBE2A VAMP8 PRKD2 FBXO9 MOB3A RPS28 PSMB1 ZFHX3 RPS6 TBC1D15 DCTN4 ESD ARHGDIA COMMD1 BIRC6 TM9SF2 HCLS1 RPS17 USP1 CASP8 NCOA4 RPLP0 CAB39L KGD4 CCT4 UROS CETN3 RPL24 AFMID FLNA SNRPE CCT7 PRRC2A NDUFB9 CPSF6 ERLIN1 ELMO1 IRF2BP1 TM9SF3 ILF2 RAP1B HPS5 LYZ BCL2L10 NCOA2 ILF3 SLC38A5 PHF5A POU2AF1 RPL4 SLC25A28 FAM91A1 BCKDK ERLEC1 IL6ST ROMO1 EPB41 EMC10 ZNF395 GPX4 BAZ2A ID3 ST13 ARHGDIG RPL30 STT3B MRPS18C SDR39U1 NAA50 RPL34 RPS14 TRIM44 MPC1 PRDX3 SNX25 PATL1 VAMP7 MEGF10 CCDC28A FAM120C MCUR1 COPS7A GINM1 TERF2 ANK3 ZC3H11A HSPA9 ARL11 CTBP1 TPST2 UBE2G2 FUBP1 IER2 ELMOD2 PBDC1 RBM41 DDIT4 NONO G6PD MYBBP1A MED10 DFFA NFKB2 PSMC4 IKZF2 SLTM ATAD2B GLO1 ANXA4 SLU7 SRSF9 SEH1L LARP4B STIP1 THOC1 RPL13 LYRM2 RPS16 RPS9 AGPAT2 FKBP4 PRCP IRF1 TAF12 INPP5D KLHL8 THOC2 PLCG1 ARFIP1 TOMM20 DDX18 COA6 ZDHHC13 SEC11A LXN RPS12 RPS15A CBX5 HIKESHI NDUFV2 CAPZB METAP1 MALSU1 KPNB1 MCTS1 SMC3 MAP1LC3B NUP88 YWHAH HYPK PSMA4 PBX2 WTAP MAPK11 OSTC ATP10D FNTB KLHL21 TFAM IRF2 RTF1 SRRM1 CLHC1 PPIB SERPINE2 NDUFA8 CCT3 SART3 PI4K2B CD53 PSMB2 MRPS14 ZBTB33 SNTB2 CMIP RPS2 SLC30A4 UPRT NUDCD3 SEC61A1 UTRN GMPPB YBX1 SNRPG SRRT RAB2A EIF4EBP1 STUB1 SFT2D1 HNRNPR NCF2 VMA21 PIAS2 ETFB LRRC59 RPL27 ALYREF PPP1CB COX17 EMC6 PRKAG1 GNAI1 BLOC1S6 SMG1 GABPA TMEM167A FLII NIFK RHBDF1 XAF1 KMT2E PARVG CDV3 WDR46 RPL18A CCDC86 CAD KDM6A ATF1 MTM1 UCP2 LARP6 CALCOCO2 KDM4B CHMP1A WWP2 CDK2AP2 CANX THUMPD3 DCAF7 MDH2 IFI30 GLRX SNRPB RPL26 CASC3 TMED2 RAN CSF2RB DNAJC8 NDFIP2 GPR107 DOK1 SUPT16H NAA10 NEK6 EIF2B2 GOSR2 PSMC5 COX7B PEF1 UPF1 COPB1 PRPSAP2 RPS5 LTV1 NOP10 CAND1 EDEM1 RIN3 LY75 NELFA GNB1 NUPR2 ORMDL2 MRPS10 KIFC1 BLZF1 MYEF2 ANKRD11 LBR SUPT6H CLTC TLN1 PSPC1 COX6A1 EED RPL6 SMCO4 COX7C PPARGC1B ARF6 LEO1 UFD1 BTG3 CEBPG ELF2 SKAP2 RPF1 SRP14 ZFR2 AHCY KANK4 GIGYF1 CSK BRI3 TCP11L2 TMEM11 MDM2 PPIF DDX17 KTN1 MRPL39 CSNK2A1 PSMA5 TXNL4B DEK RBM38 CAP1 MTCH2 U2AF1 PSMD7 ATF6 TLR3 AIFM1 NCOA6 DOHH HSD17B14 CACTIN DCTN3 SCIN RPL10A TMEM129 RTN4 SUMO3 TMEM106A TBC1D17 SF3A2 LAMTOR5 SF3A1 BRAP CD37 EIF3L SETD5 CYB5R3 CELF2 RNF139 MCM7 EIF4A2 NPC2 IK AEBP1 ZNF839 POLR2A NFE2L2 RASAL2 ENO3 DPM2 ECHS1 VPS29 IDH2 TPM3 BRD4 MRPL18 PFDN4 CST3 NDFIP1 MKRN1 RGCC ANKRD13A IL16 GLIPR2 NASP VPS39 SPEN MEF2C OCIAD1 DKC1 LENG8 FMNL3 ZNF622 KCTD8 RPLP1 POMP SKP1 STAT4 RNF2 TUBB4B PSMA2 TOMM5 NECAP2 GOLGA4 RSL1D1 NOP56 LCP1 RBL2 IFNAR1 NACA RNF13 NDUFA1 CSNK1G1 PHRF1 MARCHF6 HUWE1 LAMP2 KANSL2 NAPSA TTC1 EGR1 RPL19 SPG21 LLPH MRPS2 CAT HSPE1 WBP11 ANO2 DDX5 AIP HYOU1 FHIT SF3B6 RNF170 NSMCE2 RAB6A WDR83OS ALAS1 MCRS1 PRDX6 PSD3 TICAM2 PIK3C2A RPL9 CCT8 SCYL1 RNF185 ARPC2 MED31 SMG7 PFDN5 LDHA TAF15 CCNG2 FAM177A1 DDX6 NUP153 SESN1 NCKAP1L EIF3D BAHCC1 CREBZF PSMG3 INPP1 SLX9 CS SLC25A14 HMGN2 C1QBP ATP11C RPS19 P4HB RPS15 HADHB HSPA5 COPZ1 PSENEN JAKMIP2 ARID2 RHEBL1 ADIPOR2 MTMR8 ARID4A PEX14 HEXIM1 CUTC PARN SUSD6 IKZF1 ERH TMEM248 NEDD4 ARAF PIM1 STRAP BTF3 PACSIN2 DDB2 VPS37C CNOT2 EIF4H SYNE3 ATG13 MLX TCEA3 BRDT HMGB2 AAMP EP400 PRUNE2 HECTD1 ZNF319 AKAP8L MBD2 EIF1AD EHD4 REV1 PRPF6 NEDD8 SH2D4A ODC1 SERINC1 PFN2 B2M MRPS7 ZBTB20 IST1 SP1 PLRG1 RPL14 POLE3 PIK3AP1 STXBP2 CLIC1 USP39 ARPC4 MED21 NUFIP1 USP4 TMEM50A KLHL22 DBI IQGAP1 SF3B1 MVB12A TMSB4X PLCG2 EIF1AX RAMP2 TTF1 ANKHD1 RRAGA SKA2 SMARCA2 RPS26 CHMP1B TARBP2 RANBP9 RPS27A TXLNA CDC73 MYG1 SSR2 AMFR NUFIP2 NEURL1 MRPS12 ARHGEF1 CMTM3 ITGB2 KDM3B UBE2M NDUFA11 RPS21 ARF5 SLC35A4 GNL3 ASCC1 FOXK2 RPL12 MVP BTG1 UFM1 HEXB STK26 HNRNPUL1 TNRC6B WDR82 SDHC MLLT10 WIPF1 TRAPPC11 HNRNPK FAM162B SNX12 NOP58 UBQLN4 CREB3 TMX4 DNPEP SBF1 GOLPH3 CNP COG4 PINX1 BANF1 CSDE1 NCF1 SLC35F6 MYCBP2 EMC2 STAM2 UFSP2 CARHSP1 SLC25A22 RAB14 SZRD1 SEPTIN12 PPT2 BYSL ISOC1 UBE2F COPS4 RPS20 CALR AGAP2 NOC2L CUX1 DLST ZC4H2 TP53 FBXL5 DDX27 BUD31 POLR2D WDR12 COX6B2 AP1G1 ZNF148 PHTF1 UBE2V2 CCDC50 HIGD2A TBCA MAGT1 PPIH ARHGAP1 UTP3 STK10 ANP32B UBC UBL3 HSPD1 KMT2D PDIA6 HIVEP2 PSMA1 SSU72 UBAP1 COXFA4 RSL24D1 GSR SRI CHD1 BCAS2 RPS11 DNAJA2 AIMP2 EML2 NFE2L3 OSTF1 PABPN1 PDCL3 MED6 SLC25A5 SAFB USP36 FBXW2 MOB1A UQCRC1 SERINC5 MON2 ANP32E SMNDC1 HMGN3 UBR5 WBP1 SKAP1 CHD8 MLF2 WDR43 IRAG2 OLA1 EML3 PRDX4 PRDX2 RPL28 WSB1 PLEKHJ1 SYNCRIP RPL21 PSMB8 RPLP2 EDEM3 PDE7A RNF7 PSMD1 TRMT112 NDUFB4 NDUFS6 NUP62 POLR2K UQCRFS1 NEK7 CDC42 RPL37A HDLBP DCP2 NRROS USP8 PDCD11 KMT2A EIF3M SFPQ LSM6 ZNFX1 FUNDC2 SNRNP27 SNRPC OSBPL9 FBRS TRA2A RPL32 ADH5 RPL23 CLASP2 MEAF6 GAK PLGRKT FARSB RPL36 RPS3A SNX20 PSMA8 PPP1R12A VBP1 TACC1 SLC35E1 EIF4A3 SLC44A2 DUS2 PPT1 CLN8 NGRN PUDP PSMB9 HMG20A TNPO2 UBA1 SOX12 CYFIP1 PYURF CHCHD2 CD79A LRP10 PGGT1B LUC7L2 VPS4B STX4 UBE2J1 MOB4 SNX3 GTF2E2 NCOA3 KIF2A OST4 NR3C1 TMUB1 UBA52 SERF2 PRELID1 SAMD11 NDUFB7 DENND4B NUBP1 SND1 STAT2 UQCR10 RAG2 PPP2CB SNRNP200 TFEB SOWAHD TGFBR2 MRPS21 NAP1L1 PNRC2 CCT5 PFN1 UQCRQ ANP32A S1PR4 LMO2 TPT1 TMC6 SRGN PARP14 OGFRL1 WBP2NL ILK NPL EEF1B2 HSPA8 ZBTB11 ITPR3 MYCBP FUCA2 EIF4EBP2 DAPP1 PFDN6 CHAC1 PSMD12 LAMTOR3 PRMT2 DUSP6 HYCC1 XBP1 TSPAN33 RPS25 STK17B NSA2 SMARCC1 CYBA PRPF38A PLEKHO2 ZNF706 RER1 NUCLEOLIN MRPL2 ELAVL1 UBE2E3 IFI35 TSR2 SEPTIN6 PSMB3 RNASET2 TM2D3 ADGRD1 BHLHE40 MAP3K5 PHF11 NOSIP RBM39 COX6B1 MEF2D PAIP2B RGS13 PANK2 CIITA FRYL RASGRP2 TNIP1 TUFM ZFR PDS5A DNAJB11 RPL13A PRPF39 RPL7 MFAP3L ING3 BCCIP CPXM2 SPI1 PDIA3 DHX15 SGK2 OAZ1 UQCC3 GPR174 CIART DENND5B USF2 PSMD10 PSMC6 TMEM258 SLC4A1AP TPM1 MRPL41 CLPP ACTR1A GCN1 EIF3G REL BPTF TANK SERP1 SMARCD2 ROCK1 ANKRD44 BSDC1 GGA1 TBCB RPL7L1 COQ10B SSB SNRPF ELOVL5 TAGLN2 GPBP1L1 RAC2 PLK3 SDHA ZNF865 VPS13A BUB3 PRRC2B SLC47A1 TMEM18 BATF3 RAB11B CD164 IRF5 FKBP3 TMED7 EEF1G APBB1IP NIPBL SPCS1 RPS23 KHSRP PDHB ATP6V0D1 CDK11B RNF40 UNC13D IER5 REXO4 PRKCSH MDP1 TBCE RASSF5 TMED10 RPS24 RPL3 TMED9 FAM107B MTPN NPEPPS LNPEP RCC2 MAN1A1 NOSTRIN PDCD5 AP2B1 RSRP1 NDUFB8 PPP2R1A CEP350 UNKL UBE2V1 TRIP12 RBM28 LMNB2 AP1S2 ENPP1 DUSP7 CTDSP2 NAA40 PAFAH1B3 TUBG1 RNF216 CEBPB YPEL5 CD63 HNRNPD TMEM59 LETM2 CCNI PTPN6 CTSC PIK3CD PREX1 RAB5B PCNA RAB21 BLCAP PAICS TMBIM6 URI1 VDAC2 G3BP1 TIAL1 ELOF1 NALCN FAM32A RPL35A PPP6C UBR4 CLIC2 RABL3 SH3BGRL LIMS1 LEPROTL1 CEP85L NOC4L USP7 RFXAP PTP4A3 KAT6A PGD CDC26 FAU NDUFB3 TXN FAM133B HOPX TMEM115 TMC8 PI4KB METAP2 PRELID3B PSMC3 MMGT1 COASY SNX6 TKTL2 TIMM17A ZNF292 EBAG9 LYPLA2 RNF44 CPNE1 GLYR1 ADRM1 TFG COPS2 JADE1 MTAP JAGN1 TGIF1 TMEM214 RBBP4 RPL8 DNAJC4 AKT2 CORO1A SUMO1 KPNA4 TOMM7 TBC1D2B FAM120A VCP RANBP3 EIF2S3 SYAP1 NGLY1 ABRACL PAPOLA HPRT1 ABHD3 ABCC5 GAPDHS GM2A DDOST RELB
Column: CTM2-12-e689-s007.xlsx-6k_Zebrafish-Unnamed_6
Caption: Supporting Information  Click here for additional data file

Genes (19): ZBTB38 CEBPZ REL TSC22D3 FOS PAX5 ARID5B BCL11A CSDE1 SFPQ PLEK NCOR1 ARID4B ZEB2 SMARCE1 MEF2C MIS18BP1 ARID4A LYAR
Column: CTM2-12-e689-s007.xlsx-6l-Conserved_TF-target_pairs_SpeciesNumber_4_species_in_B_cells
Caption: Supporting Information  Click here for additional data file

Genes (209): LFNG PSMD12 SARAF TPP2 FBL SERINC1 NIPBL CCT5 ROCK1 VIM RBM39 IRF2 HERPUD1 TMBIM6 TKT MEF2C ILF2 TGFBR2 U2SURP GSPT1 SMC4 CSDE1 PHIP ZEB2 SUPT5H PTPRC MTSS1 CLPTM1L PSMD7 HM13 SCAF11 NDUFAF3 SNX2 GMPS CCDC186 ATM HSPA9 ARID4A NOP58 CWC27 FCHSD2 CCDC50 PSMA3 BCL11A SMCHD1 CDC73 CANX NOC2L PSMB1 PSMA4 ABRACL PLEK HSPA5 KDM5A EPSTI1 PPIG SBNO1 DHX38 TBC1D15 ARID5B STX7 BTG1 RPL27 KIF2A UBE2H PARP1 ATOSA RPL24 NCOA3 CELF1 MTPN XRN2 LYN PUM2 ZFR ARID4B RNF20 KMT2E EPB41 ATF7IP SH3BGRL3 SSR3 SRP14 SEC61A1 SMNDC1 SMAP2 MGST3 PNISR IQGAP1 NUB1 VCP HDLBP ZNF318 PSMA5 TRAF3 DENND4A VDAC2 ITGA4 HERC4 RALGPS2 CCT3 SYNE1 SMARCC2 SFPQ ITPR2 TRAM1 RAP1B RTF1 EIF3E PAX5 REV3L TAF3 DHX36 KYNU USP34 FOXN3 CEP350 PTPN6 UBN1 ELMO1 ARHGAP15 SPCS1 ZCCHC7 UTRN PSMB4 LYST TRAPPC3 CTCF PDIA6 TLN1 SSR2 MED1 IK MBNL1 EXOC6 RPL12 CCNL1 MAU2 SF3B6 FLI1 LUC7L3 ATAD2B XRCC5 JAK1 RASGRP3 PAN3 SNW1 LMO2 SMARCC1 ARB2A TRAF5 SYK LMAN1 USP8 CWC15 IDH2 BMP2K RIF1 BLNK PIK3CD EIF3D BBX PDIA3 HSP90B1 REL HYCC1 ZNF292 DEK TPM4 DENND5B INTS6 NDUFB9 DDX18 NCOR1 EMC7 NDUFS2 LMAN2 GOLGA4 FOS VPS13C DERL1 TNPO1 NCF4 ACAP2 JMJD1C RGS1 ATRX PGD HNRNPR SQSTM1 SMARCE1 CRLF3 RSRC2 EEA1 NDUFA8 TACC1 ERLEC1 PLCG2 CD79B CTSC PPP1R12A EIF3L CIITA EGR1 DDX5 ALOX5AP PSMB2 CCT8 CHD6
Column: CTM2-12-e689-s007.xlsx-6l-Unnamed_1
Caption: Supporting Information  Click here for additional data file

Genes (11): FOS PLEK MEF2C SMARCE1 ARID4B TSC22D3 ZBTB38 PAX5 NCOR1 CEBPZ SFPQ
Column: CTM2-12-e689-s007.xlsx-6m-Unnamed_9
Caption: Supporting Information  Click here for additional data file

Genes (1102): S100A4 NLRP3 TMTC3 SENP7 CTSW GBF1 CEP290 CHMP2B STAMBPL1 SSBP3 ZCCHC9 DDX56 DNMT1 ARPC1B SNRNP200 CEP120 PRF1 PDZD8 DHDDS KRR1 ME2 DHRS9 CCT5 CDK17 PATJ SCAPER CELSR2 KANSL1L ATP2B1 ESCO1 ARL4A NEB KPNA1 NDUFB2 PAGR1 ARSB EMP1 FLI1 TLK1 PARP1 PRR5L NCOA2 VPS13D MARS1 MALT1 FCRLA MOSPD1 MRPL46 NDUFS6 R3HDM1 BRD10 TRIT1 LONRF1 CIAPIN1 GGA3 C3 CD226 LCOR ILRUN PHF20 COA1 SNX5 ANKRD28 EAF2 ADGRG1 SP1 KNL1 GLIPR1 NOM1 PPP4R3B ZFYVE16 TCOF1 DNASE2 HSPB8 DOHH ACSL1 FOS LAMP2 BLTP3B MED28 GLS CTSS RUNX3 ATP4B CD96 CRYL1 SNRK FCHO2 DGUOK MRPL42 PPIG CHD6 POLR3C TLE5 DAPL1 VAV3 PUM3 RAP1A CCDC15 RORA ZMAT2 SCML4 ICAM3 CBR4 WWP1 CALM2 CUEDC2 CHD1L DAZAP1 DAPK1 MUL1 ST6GALNAC4 TFAM CEP57 RNGTT NR4A2 MSRB2 LGALS1 LYST SHTN1 THAP6 SDF2L1 PPFIA1 NFKBID DCT AKAP10 TXNDC9 DCLRE1C ALAS1 TFEB MRPS5 GPX1 PRKAA1 PAX5 SNX4 AGO2 RHOQ TTF2 RPL26L1 HEATR1 RUNDC1 AZIN1 HARS1 PQBP1 GARRE1 FAM161A PGRMC1 BHLHE41 SNAI1 USP40 RPS18 SORL1 REV3L CD247 NFE2L3 ZNF277 PHRF1 TPX2 IDH3B PDE4DIP EML6 INPP4B TPM2 CNPY3 DUSP1 ZBTB41 KIF11 SEC23IP NOLC1 PFDN1 CEP63 GADD45A CENPF UTP25 CEP83 FBXL17 TERF1 ZRANB3 RBM28 SAMSN1 CALR CSRP1 TIMP1 SSR3 R3HCC1L ZC3H13 TRIR RDX HCK VDAC1 DDX27 TAF5 WRN KHDRBS1 ARHGAP6 KIF13B CEP170 SPECC1 HSP90AA1 UHRF2 CWC25 SHLD2 NCOA7 CEP78 SLC9A9 FBXO7 NDUFB6 CIP2A IFI6 CLIC1 NFKBIA MICOS10 SUPT16H TIAM1 TUBE1 BCAS3 SSR4 ARAP2 TCF12 GAN HERC6 MX1 THAP3 TREML2 IMPACT ERAP1 DYNC1H1 BAG2 GOLGA4 ITGAV AP1AR FDPS MRS2 SKIC3 ARHGAP10 ALCAM TOPBP1 SLAMF1 HSPB1 IL7R BATF3 NDUFA8 ZUP1 RGS10 UBE2H HAUS6 RGS16 NDUFAF5 LYRM7 F2R PRDM1 RIT1 KIF16B TSHZ1 R3HDM2 ZMYM4 CCDC77 TUBA1B H1-4 TM6SF1 CCPG1 MCOLN2 PHF13 IFIT3 CCL5 NEK1 ZBTB32 WASHC4 PCF11 SRSF9 PIGN BIN1 ACADVL RETREG1 ATP11B SLK CYBB NDUFS4 POLR1G RAD17 CCP110 SLC35F2 ANKRD49 USP46 ARPC5L EIF3B IFIT1 SOD1 ZNF830 TLK2 ALG5 ACTB POLQ INPP4A MICU1 SBF2 ERC1 COBLL1 NNT SPCS3 UXT CD69 LRIF1 ATAD5 PDIA5 CARNMT1 CSGALNACT2 MTBP HCST CEP162 NIFK MDN1 CDK19 PRKRIP1 SNX3 DOK2 CORO1A TET1 PCNX1 HAVCR2 LYAR ZEB1 ZEB2 LACTB2 CLIC4 SDAD1 NPDC1 PHAX RAPGEF2 IDI1 FGL2 NOL10 NSUN2 LMAN1 NOP9 RGS18 CXXC5 PPP2R3C XPO1 MRPS25 CXCL10 JCHAIN MLLT3 IFIT2 ELL3 CD83 TAF1B MS4A8 LGALS8 FER POC1B AHI1 ZNF652 SPTY2D1 ZNHIT6 ADGRG5 ATG14 SUZ12 MCL1 DYNC2H1 GNL3 TTC17 SPPL2A SOCS4 HSPD1 BRPF1 RMDN1 APPBP2 ADNP2 DENND5A ZC3H7B BDP1 PTPN6 RAP1GDS1 PRDM2 STRN FKBP5 AURKA PIGK ELK3 INVS DST HSP90B1 TNFRSF1B DBNL FKBP3 PLXNC1 ZNF41 TDRD3 VAV1 MTDH EIF1AX CCDC88A N4BP2 GTPBP4 OAS1 SHFL APLF IL2RB TRMT10A MPHOSPH9 PDIA6 SELL BCL11B GIN1 CCDC47 TBL1XR1 ACBD5 SNX13 NSFL1C SETBP1 DCAF1 HAX1 CKAP2L DIS3L PTPRR APLP2 EDRF1 CRYBB1 IL21R CAPN7 TSC1 DPP4 MYBL1 PCGF5 CD3E RBPJ GOT2 PFKP KDM5B DNAAF2 DEK EEA1 ACTR8 ETV6 SLC30A1 RASA3 FAN1 CCNQ UBASH3B PDE4B SLC66A3 MBD4 S100A11 SNW1 SETD5 FAF1 MDM2 LETM1 NASP RUFY3 RBM18 S100A10 F13A1 LY86 TPM4 MINK1 FAM177A1 FGR GLMN TRMT10C RFC3 CDK8 RCAN3 DYRK1A SNRNP48 TOMM20 FEZ2 PPIP5K2 ZNF148 TBK1 SATB1 DARS1 HIVEP2 SMC2 SPR EIF3H MYH11 ATP6V1D BRCA2 CCDC18 GADD45B HSDL2 MACO1 CHD8 RNF135 RLF LATS1 MYO5A CENPE ITGA4 FUCA1 MED14 BRD8 AIDA THADA RTF1 COPS2 SEC31A CWF19L1 CHUK C1D SUPT6H ALMS1 RIGI RO60 ACBD3 TGFBR3 NBEA DTX3L AHSA1 MTERF2 SMAP2 QTRT1 ZNF711 BRWD3 PRDM4 RPS6KA3 MRPS9 STRN3 CD27 NUDT12 SMARCAD1 BTBD8 CD2 PDXK EPRS1 NAA25 TEX9 AOPEP CCSER2 RICTOR TRIB2 EIF4G1 PCCA ATE1 AFG2B IFRD1 TANGO2 TXK GMPS PDIA3 MYO9B PPFIBP1 VPS36 GRK3 CD84 URGCP PPIB AOAH DKC1 B4GALT1 PDCD4 GHSR TFDP1 GIGYF1 ZC3HAV1 TRNT1 NEMF RBBP8 MRTFB DDIT3 CCDC50 ARCN1 ZC3H8 LTB RRP1B NARS2 CAMK2G TUBGCP6 TDRD7 PPP1R16B MTR SYK GPSM3 CKAP4 CD82 BARD1 CD40 TTC3 RPL36A LETM2 NDUFS5 TARS1 ESF1 PLCL1 NMD3 FAM114A1 PIH1D1 GALNT10 PBRM1 PUDP CLEC3B ABLIM1 ITSN1 TM2D1 CNOT6L HMGCR CST3 PPT1 ALDH4A1 RGS1 STX7 SLC39A6 ATIC CDKN1B AFDN RRBP1 PMS1 CAPZA2 JAK2 ITCH CCT2 OCIAD2 GOLIM4 MFN2 BTK NUAK2 AP4E1 RASA2 GKAP1 PEX1 NARS1 WDR76 MRPL9 NAAA LAP3 DNAJC2 KIAA0040 SETX EXOC6 MS4A1 TOP2A ZNF143 DUSP4 MACROH2A1 TMA16 GCC1 SERP1 GPATCH1 TCEANC2 TAF4B BCLAF3 CD9 LRRC1 RASGRP3 IFT81 PWWP3A TAOK3 NLE1 GLYR1 TM9SF3 PTBP3 ENDOD1 DDX52 NFKBIZ NDFIP2 TAF12 COA8 THEMIS VPS26A ENY2 DAAM1 SEC24A PRKAR2A CALM3 VAPA PTPRA TUBGCP5 CA5B HLTF ARPC4 STAT3 WHAMM RPRD2 GATA3 CTSC GBP5 PABPC1 CYP20A1 FASLG FERMT3 CEP20 LAS1L ACTG1 MCUB PTPN12 MORF4L2 PROM1 NAF1 EML4 ZKSCAN1 BCL2 SNX10 QSER1 SWAP70 SLC38A1 STIM1 MPZL3 ASH1L CD74 SMC4 SYNCRIP PTBP2 MAP4K4 TCF19 TRAK2 COTL1 ZNF608 JUN OPTN ARRB2 UTP18 MEAF6 ZRSR2 CDKAL1 USPL1 CD44 DTNBP1 ANP32E BTBD7 CWC27 MTPN SH2D1A DCLRE1A PSMA3 SCAND1 CBLB LMO2 PARP16 ISG15 TEP1 MRE11 FCN1 ZBTB1 TAF3 CIB1 MEF2A TCF7L2 AIFM1 CDC16 STAP1 KLRK1 RCHY1 THOC7 RANBP9 FYB1 OXA1L SAMD9 OSBPL8 SLC25A24 EYA3 DNAJC3 ACTN4 ATF1 SEC61A1 FAM114A2 UBR3 VPS13C DENND4A HDLBP ITGAL DEAF1 GMEB1 FASN HMGXB4 PRDX4 MSH3 BANK1 MCM5 PIK3CG BLK HEATR5B PHACTR1 TES TRAPPC11 NEK3 SLC9B2 MYO1G SLC43A3 MAPKAPK2 MEF2C CNOT1 HSP90AB1 ITGB1 MLH3 CSPP1 ZNF407 USP8 NDUFA1 ELF4 MSMO1 KRAS WDR33 KNOP1 ARID5B MAP3K7 NBR1 CAB39L CADM1 MRPS11 CKAP2 LRPAP1 CHKA FOXN2 AIF1 OTUD4 SLBP CDCA7L TGS1 TTC19 PSMD7 ATP2C1 ING3 CASD1 BTLA S100A13 LCP1 VIRMA RPAP2 MDFIC RAB21 RAB39A RELL1 IQGAP2 PANX1 DDRGK1 ATF3 USP1 MYO9A EMC7 ZFP36 PHYH IMMT CUL4B BNIP2 CXCR4 BHLHE40 FOXO1 HSPH1 CCDC66 FCHSD2 PAFAH1B3 CIT ARHGEF6 SERPINB1 IDO1 LAG3 EXOSC3 SLC39A7 HIPK3 BMP2K CD163 DAPP1 HHEX SLC2A3 TIMELESS ACSL5 BMAL1 CYTH1 LRRK1 RALB SAMHD1 WASL SIGIRR TRAM1 DIS3 CCDC91 FAM117B RBL2 STK3 C21orf91 CUL5 CPNE3 DYNLRB1 RANBP2 PLEKHA1 SH2D3C ADIPOR2 ATG16L1 SAMTOR SRP19 TMCC3 HELLS DNAJC7 VIM TMEM87B LCK HIVEP1 NEBL H2AZ2 MFSD1 ECE1 PLAC8 CPAP RAB11FIP2 ROCK2 TALDO1 ITGA6 H1-5 CLK4 RDH10 NUCB2 SYT8 RRAGB MESD LEF1 ARHGEF12 VRK2 PAK1 PIK3C2A TRABD2B MTFMT SND1 IFI30 DDX55 KIF27 CNDP2 GOLGA7 AASDHPPT HLA-DRA KYNU SGK1 RPLP0 RALGPS2 SECISBP2 LMNB1 MMAA CYP51A1 LYN IVNS1ABP LACTB TPD52 TSTD2 MOV10 SCAF4 CASP8 TRMT11 PIM3 ACSL3 IL12RB2 DENND4C EPB41 CRY2 SYNE2 GTF2I METTL9 HERC4 ITPKB SYTL3 KIF20B CARD6 TRAF5 NDE1 CCNK PCM1 ATP7A MIF CPNE2 APIP RNF214 UBE2E3 VPS26C CEP350 SEL1L TXNIP PTPN2 LPAR6 FARS2 AP1G1 ITGB7 H1-3 NKAPD1 IPO5 PHACTR2 CFAP20 NCAPG DR1 CKS2 SIL1 AFG1L EIF3I TMEM156 RAB31 MGA AKIRIN2 SNRPD3 NFXL1 MSI2 CD2AP ANXA3 GBP2 RAP2C CFAP96 TUBG1 SPPL3 ACTR2 ZNF318 IL2RA CLSPN RABGAP1 SLC4A1AP DNAJC1 ICOS AKR1B1 SNRPB2 NIBAN1 GLB1 ATAD2 AHNAK PAK1IP1 TOMM70 FTH1 SPTLC2 YBX3 AKAP7 SFMBT2 IFI35 SLC41A2 TXNDC5 PRPF3 NAT10 FH MTCH2 MAGI3 SGO2 METTL3 CEP70 OGDH SH3GLB1 KBTBD8 RPS20 PHF21A MGST3 EZH2 EMP3 CROT CLK2 USP39 ZNF274 MTRF1 TKT HMGCS1 PLEK MDH2 TRIP13 TBC1D23 PDCD6IP TEC FAM193A TP53INP1 MED6 HEATR3 MRPL3 TOX2 VPS50 NIPA2 UBXN2A TXNL1 HSPA5 PARP9 RPAP3 AQR PLOD3 CUL4A ZNF226 GRAMD1A RFLNB FKBP11 CD4 PCNX4 SASH3 RNF19A PHTF2 MARF1 CHI3L1 ZFR IFT74 UPF3A SPCS1 THAP5 NUGGC PWWP2A MAPRE2 PECAM1 OGT PINX1 PSMB7 SSR2 DYNLL2 CDK5RAP2 RAB18 GRK5 THG1L RUNX2 HCCS EMC2 AP2S1 SMG6 CFAP54 SYNE1 ATP1A1
Column: CTM2-12-e689-s003.xlsx-2d_goat-Unnamed_1
Caption: Supporting Information  Click here for additional data file

Genes (1183): ARPC5L HINT1 CYBB P2RX1 ADAM28 TUFM PECAM1 MT-ND2 MACROD2 AKR1C3 ACO2 HNRNPC SLC1A5 DYNC2I2 MRPL58 REEP5 SF3B5 LGALS1 DNAJC15 UQCRQ S100A6 MS4A6A PMAIP1 RNASEH2C COX17 ECI1 TXNDC12 CCDC32 PSMA7 MEF2C ARPC2 S100A11 PMVK SNRPD1 ZMPSTE24 TMED2 MDH1 CCDC171 ASRGL1 SWAP70 RNASE6 POLR1F PLAAT2 ACAA2 TXNDC15 AREG PKM KLRD1 FAM216A TUBA1B PSMD4 LARP1B ISG20 TRIB1 PPIB CD27 FBH1 SLC3A2 VDAC3 SSPN FCGR2B MRPS7 CCND2 SCARB2 PLPP5 YIF1B PIM2 LAMC1 PUF60 CKS1B CCL4 MACROH2A1 PSMC4 ATP5F1A KLRF1 PTGDS POLR2E BLCAP CD59 CACYBP EDF1 TAP1 SEMA4B LY96 HES4 PTGS1 FBP1 PDIA3 TJP2 SHTN1 TYMP GGCT RPS27L HLA-DOB NKIRAS2 TPD52 SNRNP25 VPREB3 IFIT2 POLR2L KLF4 BLNK S100A8 IL13RA1 ID1 SEC61A1 REXO2 MRPL51 CCL3L3 AFF3 RER1 PCLAF XBP1 NAMPT TIMP1 NKG7 BUD23 C1QA ARPC5 CPPED1 NDUFV2 IL2RB NFE2 PRDM1 P4HB GSPT1 TMED9 ARF1 CD74 TNF NDUFS3 PLIN2 RPAP2 CANX EIF4EBP1 MRPL57 COX5B NMUR1 RPP25L CCS TPRKB PSMC2 ZBP1 YWHAH CCT3 TUBA1C CHST15 RPLP1 HSDL2 PSMD10 MAP3K7CL SPCS1 ETHE1 NIPSNAP3A SPINT2 KCTD12 HLA-DMA EREG PSMB4 RAN KLRC1 H3-3A TK1 HDHD5 TXN2 ANXA4 RPLP0 HPGD ATOX1 LSP1 MXD3 CTSH PRF1 H2AZ2 TM9SF2 PRDX4 PSMB3 TMEM156 MRPL22 TUBB1 FUNDC2 HIKESHI MGST3 SRP72 ISOC2 ZNF593 RETN PLCG2 UQCRFS1 SGK1 VOPP1 MRPL52 FCRLA CD320 NDUFS6 SEL1L3 YBX1 EBP ALOX5 DUSP2 NIBAN3 KIF11 PARK7 TMT1A COA3 TSC22D1 VPS29 FGFBP2 STT3A VDAC1 B4GALT3 RRBP1 CCDC50 TUBB6 SLC31A2 GZMK CPNE5 IRF5 TRMT112 MPC1 PRDX3 PTGIR SOD2 FNBP1L PSMA4 CBX5 NDUFA1 NDUFA2 MRPL3 GZMA HYOU1 IGFBP7 SRI BCL2A1 CCL5 YWHAE TWF2 STMN1 COX5A GPR183 CYB561A3 HLA-DRB5 BCAT1 SEL1L HMGN2 MYOF TMEM59 MT-ND4 CYBA TMED5 SLC25A29 TMEM208 CORO1C SESN3 C12orf75 TUBA4A UFD1 MIF DUT ZFHX3 TRAPPC3 SCIMP CHCHD2 TBC1D13 WDFY4 NDUFB10 CYCS DERL2 SURF4 UBE2N RAB31 CRELD2 EIF2S2 LAPTM4B NDUFAF4 CD36 MARCKS SDF2L1 CCDC167 UBE2J1 BUB3 AKR7A2 TRIO FCGRT MYO1E H3C10 ABCC3 HLA-DOA COBLL1 SF3B6 WDR18 NUCB2 TRAF4 TYROBP AQP3 DOK2 NDUFB6 SMARCB1 MGAT1 GCNT1 RPN1 BATF FGL2 SLC11A1 BEX3 WDR83OS APOBEC3G SEPTIN11 TRADD NLN ALCAM ANP32A TCF4 CDCA7L HHEX ADGRE2 TNFRSF1B ARF4 ANAPC11 YBX3 COMMD3 PDXK FUCA2 JUN SLC25A5 H1-0 SDHB SPARC FAM111B IFNG XRCC5 DTHD1 EBF1 GOLGB1 LRRC20 NCAM1 SPON2 SNCA CAVIN2 TARS1 SLC25A4 TIMM8B CHI3L2 COTL1 GZMH PSMB2 TNFRSF13B SELENOS SDHD POLE4 HELLS CCDC141 MRPS34 DTYMK LIMS1 SEC23B PRSS57 IFITM3 SIVA1 ATRAID PPP4C AGPAT2 PYCARD EAF2 DDT NDUFC2 IRAG2 C5AR1 CCL4L2 INAFM2 CTNNAL1 LRRK2 HNRNPAB AK2 NANS DRC9 ASCC1 CCDC191 RUVBL1 TMSB10 XRCC6 KIF20B TRAM1 CXXC5 WARS1 HDLBP CCR6 GADD45A PCNA NCF1 MRPS18C VKORC1 MRPL15 DNAJC9 CDC7 ANXA1 NINL SSR3 RUVBL2 H2BC9 COX7A2 ROMO1 PRSS21 DUSP12 SNRPF EVI5 HSPA8 GHITM MCM3 EXOSC8 OSTC MS4A7 CEBPA IFT25 NASP CDCA7 NR1D1 BZW2 GALNT1 HNRNPA2B1 ACTG1 BLVRA HVCN1 KLHL14 MT1F BLK ADK ATP6V0B RCBTB2 DNAJC1 NOPCHAP1 TCL1A NPIPB15 ADI1 OTUD1 PGK1 HM13 HMGA1 FUT8 IFI27L1 COX6B1 PTGES3 COPE ATP5F1C FLT3 SNX3 HDGF MRPS23 UBA5 SCRN1 HERPUD1 TFEC PPP1R14B TIGIT IRAK3 PARVB NDUFA12 GSTP1 TBC1D9 SCN9A KLRB1 TAMALIN CST3 TMEM258 DNPH1 C1QBP BSG SNRPC CORO1A BATF3 FTH1 NDUFA9 TPI1 MTDH PNOC ATP6V0E1 RAC2 RABAC1 ZNHIT3 CFL1 MT-ND5 E2F2 PLK2 TMBIM6 LILRB2 PSMA2 GPR160 PSAP CD82 S100A4 CTSC UQCRH GLCCI1 ARPC1B LSM3 NDUFA6 DBI RUBCNL SHMT2 CENPW YWHAQ SNRPB2 PSMB8 NREP FKBP2 TMEM167A SEC61G OST4 CCT6A CEP128 CARD19 SMC2 SND1 H1-2 SSR1 DERL1 LRRC25 RHOB VBP1 MTSS1 BASP1 PAICS CHAF1A CD79B RGL4 TNFSF13B SMCO4 TCP1 LMO2 ENDOD1 ATP6V0D1 PPIA IFIT3 ST14 BLM CALM2 VIM SRSF9 HSPD1 OSBPL10 ABRACL SULF2 GUCY1A1 NAA50 KLHL23 UQCC4 TXN PBX1 RAB5IF PSMB6 CCPG1 FTL LAMTOR1 RPL36AL LY86 QPRT NDUFAF3 AKAP19 SAT1 H2AX TLR10 TUBB ZBTB38 LYAR H2AC6 PDE4B PSME2 SLC44A1 PDCD5 EXOSC7 CSF3R MRPL47 SSR4 RNF7 TMX1 CDC26 HMGN3 LAP3 CHCHD10 IL18 CD68 TNFAIP2 PHPT1 GSN MAN1A1 SERP1 PLXNB2 EFNB1 MRPL12 NDUFAB1 FPR1 SMOX MPP1 SLIRP STX3 ANP32E IRF4 ADA2 SEC14L1 PREB TCEAL9 YEATS4 TM2D2 CASP3 PPA1 IGF2BP2 CD40 ARL6IP1 LAT2 DMXL2 SERBP1 CSF1R NPC2 COXFA4 TP53INP1 NAGK PGRMC1 CD160 ADRM1 HLA-DQB1 CKB RHEX ZNF711 NDUFC1 DAB2 PSMB7 EIF4A3 GSTZ1 SOX4 SYNGR2 RAB13 NME1 TMSB4X RALGPS2 NOP10 SLC7A7 FKBP1A SEC11C TENT5C KYNU KPTN ATP5MC1 CAPG HCK AIM2 CDKN1C AIF1 LGALS2 CCT5 MIS18BP1 ATP5PO MGST2 CD83 MPG USP1 GNG7 CD9 PAX5 ATF5 ETS2 PLEK CLEC12A RNASEH1 CXCL8 ACAT1 GTF3C6 CLEC4A ECHS1 GAPT SEC61B TIFA MMD RRAGA HMGB1 ANXA2 ANKRD26 MT-ND1 ELL2 G0S2 MRPL20 ATP1B3 HMOX1 CCT2 HLA-DRB1 FRMD4B JUP LCP1 SLC43A3 SEC24D ITGAX UBE2G1 MYL6 SUB1 ERP29 LAMP5 ANXA5 MYB MGLL ICAM4 KDELR2 MYOM2 LILRB4 PDK1 MRPL40 CYC1 H2BC11 SLC25A3 GRN ORMDL2 S100A9 ZFAND6 RASGRP3 ATP5F1B MRPL48 HLA-DRA BCL11A ENTPD1 CALHM6 NUDT1 ATP6AP1 CLN6 GUCD1 CD1C CDK14 RPS19BP1 CD1D TXNDC11 LSM2 HAVCR2 MTURN MS4A1 IRF8 HPRT1 SDF4 MARCHF1 HSPE1 TMEM106C HDAC9 PCDH9 HLA-DPB1 LMO4 CLIC4 ERN1 EIF6 GEN1 PSMB1 CSTB NEXN COPS3 CHST7 RPL15 IER3IP1 ATIC PSMB5 TPM4 GSTO1 ATF3 UBL5 NCF4 KLF10 TXNL4A KCNK6 EPS8 SNRPG SLC39A3 MRPS26 ENO1 ARHGEF12 RBX1 SPATS2 MLEC HLA-DMB UQCR10 MDH2 RNF144B FCGR3A TYMS RGS1 RTN3 MNDA TMEM147 PSTPIP2 MT-CO2 GOPC UFM1 MT-ATP6 DUSP6 DUSP22 MT2A ODC1 DST PRKAR2B COL18A1 ERLEC1 S1PR5 TIMM17A PRELID1 ARID3A H2AZ1 GP9 PRDX1 CISD1 COMT ELOVL6 VCP MAFB GPAM IMPDH2 SERPINB1 HSPA5 ITGB1 CKAP2 MZB1 COX7B SPCS2 ELOC FCER1A PPM1G ZNF706 ATP5MC3 SAR1B MTCH2 PHC2 TIMM13 RGS2 LGMN CLEC7A CKAP4 KLRC2 NUDT21 SMIM14 PPP1R14A SRGN JPT1 MANF HAT1 CEP290 FBXL15 TSHZ2 CKLF TSPYL5 CLU ITM2C KDELR1 ALDH2 GCA MT-ND3 BCL7A DCTPP1 HMGB2 BANF1 SERPINA1 RAB32 CDK2AP2 TRIM58 CDKN1A PKHD1L1 GOLIM4 TIMM50 PDHB FOS TMEM154 DBN1 HOPX NDUFA8 UBE2S CCT8 CLMB PPIF DPCD CCDC88A DENND5B DAD1 CSF2RB MPST TMEM14C COX6A1 ISG15 NRGN MRPS6 CTNND1 TUBB4B ID3 TCF7L2 ADAM19 FKBP11 ID2 RGS18 IKZF2 UCHL5 GNG5 SNU13 EIF3I EML6 EPRS1 FCRL2 NDUFS7 TST CD86 DNAJC3 TNFAIP3 PPBP ATP5MJ RHOQ HSP90B1 TALDO1 CCSER1 BRCA1 MICOS10 RAB8A MRPL21 UBB ARHGAP21 CFP TXNDC17 CLIC1 DCPS SPINK2 FCN1 CTSS HLA-DQA1 JAML CIAO2A SWI5 MRPL34 C11orf24 TXNDC5 ATP5MK CNTLN ITGA4 COL19A1 LST1 ITGAE PEBP1 CD24 SLC35B1 MRPL16 MX1 ZCRB1 LGALS3 MIF4GD ALDOA PDIA6 AKR1A1 LYN POMP NPM1 LDHB GAPDH SSX2IP TTN IER3 NTHL1 PDCL3 SRM ATP5PB OAS1 CD79A NUDT16 PLAUR GNG11 ABCC4 ACRBP SYK CDK4 RNF130 IGSF6 CD8B ERMAP SRPRA MESD DDOST IL3RA MRPL18 NPR3 AP1S2 INKA1 SNF8 CSTA JCHAIN TESC MGAT2 NDUFS5 PSMC3 ENAM DERL3 ETFA ORAI2 STX10 TAGLN2 CALR PRDX5 CHAC2 CD22 FCER1G PAK1 SPCS3 NCOA3 TMED10 CCL3 RPS2 GLA SPI1 SLAMF7 MAP1A SSRP1 BCKDK SMC4 POU2AF1 SLC40A1 CLPTM1L CD8A SEC11A IDH2 VDR GPX1 TNFRSF17 PFKP LIMS2 LPCAT2 PILRA DPAGT1 S100A10 DPH7 OAZ1 TMPO LBR KLHDC8B C5AR2 PARP1 PSMD1 RRM2 PHF19 LMAN2 PARM1 ATP5MF EEF1E1 STIP1 EIF3M SLC25A6 FCRL5 SNRPB CIAO2B ACTB MTHFD2 FDPS UQCRC2 PGAM1 SFXN5 MPEG1 MT-CO1 MEI1 PSMD12 DNAJB11 XCL2 GZMB SRPRB MAP7 CD38 MTHFD1L RTRAF HEMGN LSM4 RPN2 SERF2 CDH23 EPHX2 GADD45G IGF2BP3 ZNF367 MT-CO3 CCNE1 EMC4 TMEM8B ACP1 UACA PCK2 KIF22 H4C3 LYL1 GAS6 ECH1 NUS1 MAGED1 SNRPE CD300E TRAPPC4 ANKRD31 CRIP1 PHB1 CPVL PRDX6 PSMA5 NCF2 CRYBG3 TNFSF10 S100B GMPPB NUDT2 ALOX5AP CEBPD NDUFB4 ST6GALNAC4 ATP23 DECR1 MT-ND4L DDX39A NPM3 SELENOK MT-CYB NAA38 COX8A NCAPD3 PFN1 COX6C RPL22L1 LDHA GBP1 EMC6 LYPD2 DAAM1 AP2S1 UBE2L3 ATP5MG SRP9 DEF8 IKBIP PF4 TGFBI TIMELESS POU2F2 LYST DOCK5 COPZ1 SEC13 PBDC1 GLRX APP CFD CLTA NDUFA11 SNX5 RANBP1 SSR2 HES1 PRDX2 TOP1 RAB30 ERP44 THAP1 BEND5 LYZ DYNLL1 SNRPD2 LMNA PA2G4 P2RX5 SPIB PLAAT3 PDIA4 CD19 PDLIM1 MCUR1 CDK6 MAGOHB PTMA PHACTR1 MPZL1 CCDC18 VDAC2 SCO2 HIBCH SEMA4A IL2RA UCP2 MYDGF MCM7 HLA-DPA1 LMAN1 GNLY BANK1 PLXDC2 ATP5PF
Column: CTM2-12-e689-s003.xlsx-2f_human-Unnamed_1
Caption: Supporting Information  Click here for additional data file

Paper: PMC8800483 (part 8 of 12)
